Paper: PMC5408699
Gene lists read by software from the paper's tables and supplementary files (Rummagene). Names were converted to human gene symbols, whatever the organism studied; row order is not kept.

Column: BSR-2016-0531.nxml--Genes
Caption: sequences, probe number, gene accession number from universal probe library (UPL) are described in **Table 1**  Human primers from UPL (Roche)APOL1GAPDHGRP78XBP1ATF6GADD153
Genes (6): APOL1, ATF6, DDIT3, GAPDH, HSPA5, XBP1
